Paper: PMC13675720
Source: Rummagene, which extracts columns of genes from supplementary tables. Genes are given as human symbols even where the study used another organism, and not in the table's order.

Column: MEC-35-e70595-s001.docx-8-Gene
Genes (54): ANKRD61, DNAH17, TNFRSF4, TENM2, PMS2, TTLL10, NMNAT2, CCNL2, LPIN3, ALK, AIMP2, RPLP1, DDX18, ARHGAP10, WAPL, ZHX3, ASXL1, RNF223, PGS1, CPTP, SWT1, SCNN1D, PALM2AKAP2, TNFRSF18, DVL1, SMAD2, NAALADL2, KCNA1, MRPL20, SDF4, AFG2A, MXRA8, CHD6, C1QTNF12, INTS11, GPR39, PUSL1, USP7, ACAP3, HACL2, AURKAIP1, UBE2J2, SYDE1, AGRN, KCNB2, MACROD2, PRIMA1, MAGI2, B3GALT6, TAS1R3, SMG6, CARMIL1, PTPN11, EIF2AK1

Column: MEC-35-e70595-s001.docx-10-Gene_Symbol_SNP
Genes (20): TNFRSF4, TAS1R3, DVL1, TNFRSF18, MXRA8, SCNN1D, AURKAIP1, ACAP3, PUSL1, INTS11, RNF223, CPTP, PTPN11, AGRN, C1QTNF12, SDF4, B3GALT6, UBE2J2, CCNL2, TTLL10

Column: MEC-35-e70595-s001.docx-11-Gene_Symbol_SNP
Genes (6): PLCG1, TOP1, LPIN3, ZHX3, EMILIN3, CHD6
